Paper: PMC4287384
Source: Rummagene, which extracts columns of genes from supplementary tables. Genes are given as human symbols even where the study used another organism, and not in the table's order.

Column: v1.xml-Table_1-Unnamed_0
Genes (16): TNF TNFRSF1B CARD18 BCL2L14 BIRC7 BIRC2 BCL2L1 BBC3 NFKB1 BCL2A1 PYCARD CASP5 BCL2 FASLG LTB TNFRSF21
